Paper: PMC12639959
Gene lists read by software from the paper's tables and supplementary files (Rummagene). Names were converted to human gene symbols, whatever the organism studied; row order is not kept.

Column: 12964_2025_2514_MOESM2_ESM.docx-1-Gene_Name
Genes (8): ACTB, HIF1A, HK2, LDHA, PDK1, SLC2A1, USP13, VEGFA
